Paper: PMC12436208
Source: Rummagene, which extracts columns of genes from supplementary tables. Genes are given as human symbols even where the study used another organism, and not in the table's order.

Column: BJH-207-1085-s001.docx-0-Gene
Genes (26): ASXL1, KRAS, MYD88, MPL, U2AF1, KIT, EZH2, BRAF, DNMT3A, RUNX1, TP53, CSF3R, NOTCH1, SRSF2, WT1, SETBP1, SF3B1, NRAS, IDH2, TET2, IDH1, CBL, ETNK1, JAK2, CALR, NPM1

Column: BJH-207-1085-s001.docx-5-Gene
Genes (5): ASXL1, TP53, SF3B1, TET2, DNMT3A

Column: BJH-207-1085-s001.docx-10-Gene
Genes (6): DNMT3A, ASXL1, TET2, SF3B1, JAK2, TP53

Column: BJH-207-1085-s001.docx-15-Unnamed_0
Genes (6): U2AF1, JAK2, SF3B1, ASXL1, SRSF2, DNMT3A

Column: BJH-207-1085-s001.docx-16-Unnamed_0
Genes (8): SRSF2, EZH2, TET2, JAK2, ASXL1, DNMT3A, SF3B1, U2AF1

Column: BJH-207-1085-s002.xlsx-CH_cohort-gene
Genes (25): TP53, RUNX1, IDH2, KIT, BRAF, SETBP1, NRAS, TET2, SF3B1, JAK2, SRSF2, NOTCH1, CSF3R, ASXL1, IDH1, WT1, MPL, CALR, KRAS, MYD88, ETNK1, U2AF1, EZH2, DNMT3A, CBL

Column: BJH-207-1085-s002.xlsx-MCV_cohort-gene
Genes (17): SF3B1, KRAS, JAK2, SETBP1, SRSF2, NRAS, KIT, IDH2, U2AF1, TET2, TP53, NOTCH1, CALR, CBL, RUNX1, ASXL1, DNMT3A

Column: BJH-207-1085-s002.xlsx-RDW_cohort-gene
Genes (19): DNMT3A, SF3B1, TP53, RUNX1, MPL, SRSF2, JAK2, TET2, SETBP1, NOTCH1, IDH2, U2AF1, KRAS, ASXL1, ETNK1, CBL, NRAS, EZH2, CALR
